Paper: PMC9413594
Gene lists read by software from the paper's tables and supplementary files (Rummagene). Names were converted to human gene symbols, whatever the organism studied; row order is not kept.

Column: pharmaceutics-14-01683.nxml--Target
Caption: TCIRG1 knockdown decreased PYR, TRA, and DPH uptakes by 50, 43, and 16%, respectively (**Table 2**)  First functional screening by single gene knockdownPyrilamineControlMAGT1CD9CYBRD1ATP1A1CLPTM1TCIRG1SLC12A5LHFPL6ARL6IP5SLC43A3TMEM65TM7SF3SLC9A1ATP6V0A1CD63AQP3
Genes (16): LHFPL6, AQP3, MAGT1, ATP6V0A1, CD9, CD63, SLC43A3, ARL6IP5, SLC9A1, SLC12A5, TCIRG1, TMEM65, ATP1A1, CLPTM1, CYBRD1, TM7SF3
